Source: Rummagene, which extracts columns of genes from supplementary tables. Genes are given as human symbols even where the study used another organism, and not in the table's order.

Genes (74): BACH2, BANK1, BLK, BLNK, BTLA, CD180, CD19, CD22, CD40, CD72, CD74, CD79A, CD79B, CIITA, CLEC17A, CNR2, COL19A1, CPNE5, CXCR5, DRAM2, DUS2, E2F5, FAM177B, FCER2, FCRL1, FCRL2, FCRL3, FCRL5, FCRLA, FOXP1, HLA-DMB, HLA-DOA, HLA-DOB, HLA-DPB1, HLA-DRA, HTR3A, IGLL5, IL4R, LCN10, MARCHF1, MS4A1, NIBAN3, P2RX5, PAX5, PLEKHF2, PLEKHG7, PLPP5, PNOC, POU2AF1, PTPRCAP, RALGPS2, RFX5, RUBCNL, SMC6, SNX2, SNX22, SPIB, STAP1, STX7, TAPT1, TCL1A, TCL1B, TLK2, TLR10, TMEM156, TNFRSF13B, TNFRSF13C, TNFRSF17, USP6NL, VPREB3, WDFY4, WDR11, ZBTB32, ZNF860
Column: ART-72-714-s003.docx-0-Supplementary_File_B_cell_module_2
Caption: genes (B cell module; including Z scores, specificity scores, and rank) is shown in **Supplementary Table 2**  Supplementary Table 2  Click here for additional data file

Paper: PMC7217046
